Paper: PMC10157399
Source: Rummagene, which extracts columns of genes from supplementary tables. Genes are given as human symbols even where the study used another organism, and not in the table's order.

Column: Table2.XLSX-grep_post_publi-Gene
Caption: Click here for additional data file
Genes (92): ADARB1 AIM2 APOO ARHGEF9 ATP1A2 ATP1A3 ATP6V1B2 BOD1 BRPF1 CACNB4 CDH2 CDK19 CDK8 CHD8 CHRNA3 CLCN7 CPE CSDE1 CSGALNACT1 CSNK1G1 DEGS1 DLG5 EEF1A2 EEF1B2 EIF2AK1 EIF2AK2 EXOC2 EXOSC5 FGF12 FHIP2A FOXP4 GALNT2 GRM7 H4C11 H4C3 HNRNPH1 IQSEC1 KAT5 KAT8 KDM3B KIF1A KIF21B KMT2A LMNB2 MADD MAPK1 MBOAT7 MLKL NDUFA8 NDUFC2 NKX2-2 NLRP5 NRROS NTNG2 OGDH PAICS PCYT2 PIGU POLR2A PSMB1 PTPN23 PUM1 QRICH1 RALGAPA1 RIC1 RNF113A SCAMP5 SCYL2 SEC31A SIAH1 SKI SLC5A6 SPOP SUPT16H SVIL SZT2 TAF1C TBC1D2B TFCP2L1 TMX2 TOP2B TRAPPC4 TRPM3 TUBGCP2 UAP1 UBAP1 UPF2 WDR37 WRAP53 YIF1B ZNF142 ZNF407
